Paper: PMC8678468
Source: Rummagene, which extracts columns of genes from supplementary tables. Genes are given as human symbols even where the study used another organism, and not in the table's order.

Column: Table2.XLSX-Sheet1-Unnamed_6
Caption: Click here for additional data file
Genes (107): AADAT, ACSM3, ACSS2, AFMID, ALDOC, ALG12, ASPA, ATP6V0E2, ATP6V1A, AWAT1, CACNA1S, CASC3, CCND1, CDC42, CTNNB1, CYFIP1, DHX38, DPAGT1, EGF, ENTPD8, FGFR2, FN1, FPGS, FTCD, GK2, GMPPA, GSN, HAAO, HAL, HGD, HMGCS2, HNRNPA3, IDI2, ITGA6, KMO, KYAT3, LDHA, LDHB, LMO7, MAGOH, MAT1A, MRAS, MRPL13, MRPL23, MRPS17, MSI1, MYL12B, NDUFA8, NDUFB2, NDUFB3, NDUFS8, NDUFV3, NLGN3, NRXN1, NUP93, PABPC4, PARD3, PCCA, PCYT2, PDGFB, PDHA2, PFKP, PNPO, PPAT, PTGDS, PTPRF, RANGAP1, RBMXL1, RPL10A, RPL19, RPL23, RPL27, RPL3, RPL4, RPL7A, RPL8, RPS12, RPS24, RPS3A, RPS8, RPSA2, SAP18, SCP2, SDHB, SESN1, SLC8A3, SLC9A1, SMPD1, SNRPE, SRRM1, SRSF10, SRSF2, SRSF7, STEAP3, TALDO1, TAT, TJP1, TKFC, TPM1, TPM3, U2AF1, UPB1, UPP2, UQCRC2, UQCRQ, VAV2, VCL
